Paper: PMC10830890
Source: Rummagene, which extracts columns of genes from supplementary tables. Genes are given as human symbols even where the study used another organism, and not in the table's order.

Column: v319.xml-Table_1-Gene
Genes (5): CASP1 IL1A IL1RN IRAK1 P2RX7
